Paper: PMC11112163
Source: Rummagene, which extracts columns of genes from supplementary tables. Genes are given as human symbols even where the study used another organism, and not in the table's order.

Column: develop-151-202505-TableS1.xlsx-Table_S1-Unnamed_1
Genes (45): ACTL6A, ASH2L, CDC73, CHD4, CNOT1, CNOT10, CNOT11, CNOT2, CSNK2A1, CTCF, CTR9, GATAD2A, GATAD2B, HCFC1, HDAC1, HDAC2, HDAC3, MBD2, MBD3, MCM2, MCM3, MCM4, MCM6, MCM7, MCRS1, MTA1, MTA2, MTA3, PAF1, PBRM1, PELP1, RBBP4, RBBP5, RBBP7, RNF2, SENP3, SKIC8, SMARCA4, SMARCB1, SMARCC1, SMARCC2, SMARCD1, SMARCD3, SMYD1, WDR5

Column: develop-151-202505-TableS2.xlsx-Table_S2-Unnamed_1
Genes (32): ACTL6A, ASH2L, CDC73, CHD4, CSNK2A1, CTCF, CTR9, GATAD2A, GATAD2B, HDAC1, HDAC2, MBD3, MCM4, MCM6, MCM7, MTA1, MTA2, MTA3, PAF1, PBRM1, PELP1, RBBP4, RBBP5, RBBP7, SENP3, SKIC8, SMARCA4, SMARCC1, SMARCC2, SMARCD1, SMYD1, WDR5
